Paper: PMC8962974
Source: Rummagene, which extracts columns of genes from supplementary tables. Genes are given as human symbols even where the study used another organism, and not in the table's order.

Column: sensors-22-01370.nxml--Corrosion_Condition
Caption: height of the tie-rod cross section at the center of the corroded area. In **Table 2**  Different magnitude of damage expressed in terms of ΔhC1C2C3C4C5C6C7C8
Genes (6): C6, C7, C4A, C2, C5, C3
